Paper: PMC9239809
Source: Rummagene, which extracts columns of genes from supplementary tables. Genes are given as human symbols even where the study used another organism, and not in the table's order.

Column: BMRI2022-7567447.nxml--Gene
Caption: to identify genes with prognostic significance, and 9 genes with prognostic significance were obtained (**Table 2**)  Survival analysis results of 16 genes in the moduleCOL10A1COL6A5SERPINH1COL5A2THBS2COL5A1BGNCOL4A1COL3A1COL11A1COL12A1SPARCCOL1A2SPP1COL8A1COL1A1
Genes (16): BGN, COL10A1, COL11A1, COL12A1, COL1A1, COL1A2, COL3A1, COL4A1, COL5A1, COL5A2, COL6A5, COL8A1, SERPINH1, SPARC, SPP1, THBS2
